Paper: PMC4503379
Source: Rummagene, which extracts columns of genes from supplementary tables. Genes are given as human symbols even where the study used another organism, and not in the table's order.

Column: NIHMS663282-supplement-supp_table_2.xls-Rec-hECC_vs_control_hECC_RNA-seq_results-sample_1
Caption: upregulated or expressed, indicating that HERV-K triggers a precise antiviral response in host cells (**Supplementary Table 2**)  Supplementary Table 2hECC Rec siRNA knockdown RNA-seq, Rec-hECC RNA-seq
Genes (68): PRAMEF20, CCL3L3, SSX4B, MAGED4B, H2AB2, TP53TG3, PRAMEF8, MAGEA2B, SCGB1C1, PRAMEF6, GAGE2C, OPN1MW2, RIMBP3C, GAGE8, ANXA8L1, TBC1D3F, SPON2, HSFX2, ZNF540, CCL15, KCNJ18, GAGE2D, RHOXF2B, TP53TG3C, AMY1A, SPATA31A1, MAGEA9B, ZNF761, SMN2, CDY2B, PRAMEF9, GAGE7, TRIM49D2, SPATA31A7, PPIAL4A, SPACA5B, EIF3CL, SGK3, NBPF15, RGPD8, GPRASP2, SEC14L1, DEFB103B, PNMA6A, GAGE12I, CFC1B, GOLGA8G, HSFY2, GAGE2E, RBMY1A1, UGT2B17, PLGLB2, FAM156B, GAGE12B, GTF2H2C_2, CSAG3, RBMY1J, BAGE5, F8A2, DEFA3, SERF1B, PHOSPHO2-KLHL23, VCY1B, KLRK1, XAGE2, LIMS3, KIR2DL5B, SPANXA2

Column: NIHMS663282-supplement-supp_table_5.xls-All_data_for_ribosome_profiling-sample_1
Caption: Rec iCLIP targets, representing a significant overlap (p-value <0.05, hypergeometric test) (Fig. 4f and **Supplementary Table 5**)  Supplementary Table 5Ribosome profiling in Rec-hECC and control hECC
Genes (69): PRAMEF9, CDY2B, GAGE12B, GAGE8, TRIM49D2, RIMBP3C, HSFX2, GAGE2C, GTF2H2C_2, GAGE7, GAGE2E, CSAG3, DEFA3, MAGED4B, VCY1B, GOLGA8G, MAGEA2B, ZNF761, UGT2B17, RGPD8, ANXA8L1, SPATA31A1, KCNJ18, GSTT2B, GPRASP2, SSX4B, OPN1MW2, RBMY1J, TP53TG3C, CFC1B, EIF3CL, PRAMEF20, KLRK1, RBMY1E, RBMY1A1, SERF1B, GAGE12D, PPIAL4A, SCGB1C1, TBC1D3F, SPON2, PNMA6A, PHOSPHO2-KLHL23, MAGEA9B, PRAMEF8, PLGLB2, FAM156B, H2AB2, SPACA5B, SPATA31A7, PRAMEF6, GAGE2D, BAGE5, AMY1A, TP53TG3, ZNF540, CCL15, CCL3L3, NBPF15, RHOXF2B, SEC14L1, XAGE2, ARL17B, KIR2DL5B, DEFB103B, SGK3, SMN2, F8A2, SPANXA2

Column: NIHMS663282-supplement-supp_table_5.xls-All_sig_ribosome_profiling_hits-test_id
Genes (894): CCDC87, ZDBF2, COX7A2L, LIPG, USP39, MCAM, FGFR3, NUCLEOLIN, TMEM129, H2AC4, AMH, MACROD1, CWF19L2, CASP10, DMKN, PSME4, CARD8, PPFIA4, MSN, SNX7, MRFAP1L1, LRPAP1, ZDHHC24, SEMA6A, CSTB, VAT1L, USP9X, ITPR3, ZNF117, CASP8, AXL, DACH2, TOP1, PRPF40A, STON2, ZNF462, PDGFD, HSPA14, MEMO1, PNO1, SORBS2, HADHB, HPCAL1, KIAA0232, NSD2, ECI1, SORD, STIM2, LARP4B, CENPC, ANTXR2, SFPQ, DPYSL5, TACC3, FKBP1B, GLB1L3, HSPA4L, LRPPRC, ST8SIA4, NMU, GREB1, CREM, ARHGAP29, SPART, TRMT112, NUP62CL, TRDMT1, UVSSA, NOTUM, GSTM4, PUM2, STAMBP, BGN, MPP7, RNF4, H2AX, FBXL5, CD82, DHX9, DPP6, CYP2E1, PALLD, ZPR1, KDM6B, TAFA4, PPP2R2B, GSTO2, MKI67, IFITM1, SLX9, ATP2A3, STRN, RNF181, NXT1, GPATCH11, MTA3, GEMIN6, SCAP, TMT1A, TEX261, C1orf21, CPEB4, MAT2A, LPIN1, GRPEL1, FSTL1, PKDCC, H3C10, ZNF275, URB1, CAPG, ID1, BLOC1S4, SMIM26, MAP2K6, PLSCR1, PHLDA2, KCMF1, UBXN2A, ATP6V0E2, TAGLN2, IL1RAPL1, TRAPPC4, PRPF3, SBDS, MAP1A, RADX, COMMD1, SNCB, WDR4, LDAH, NOL10, FNDC3B, NSMCE3, LGALSL, GMCL1, YWHAQ, COL9A1, MAPK10, PPP1R1A, ITGB1, EZR, NKX1-2, PPP3R1, ITM2A, ASB13, EIF2B4, MAEA, CRIPT, LGALS3BP, AKAP8L, ARHGAP32, RASGRP2, SLC16A2, RNF152, ST3GAL3, SUCLG1, RPP40, APOBEC3C, HLA-DQB1, NIBAN1, PIPOX, RASEF, NICOL1, LETM1, DNAAF10, PHF20, PRKD3, MKRN1, ZNF292, H4C6, LMNA, RDH14, COL4A1, MTPAP, IGFBP5, PROM1, DPY30, HERC2, RBPJ, MTHFD2, FAT4, HMGCS1, SFN, EPCAM, EML4, SPTBN1, BCHE, PCDHB12, ZSWIM5, WDCP, GPC2, MRPL40, ZNF92, HLTF, GSDMB, CDS2, MRPL33, RRM2, LRP12, NCOA1, MED14, H4C9, KHDRBS2, SLC16A9, RAB28, SEC63, RHD, LYPLA2, GJA1, ZIC2, CRADD, ITGA9, TCN2, RBBP9, MPV17, PBXIP1, STX7, SPATS2L, B3GNT2, ZCCHC4, ZNF114, SERINC2, PSPC1, FDXR, GALNT8, RAC3, FABP6, FHL1, DYNC2I1, SUPT6H, RFC1, RPUSD4, DCK, MAGEE1, MRPL35, GAP43, UTP20, CD58, LSM12, MORC4, HESX1, TFPI, GTF3C2, SATB2, STX18, NPM3, GYPC, SIK3, CD74, ACTN3, RBM28, LENG8, COL5A2, CCDC150, MLLT6, CKAP4, TMEM214, VPS54, ADM, PPM1N, HAS2, DNASE2, DCTN1, CUL2, MAP4K1, DUSP16, ADRA2C, DUSP6, EPS8, RBM12B, CD99L2, RPS7, NVL, FZD8, AARS1, KIFAP3, CRMP1, ROCK2, PLEKHA7, ATP5ME, PARD3, CFAP36, TMEM125, DDB1, MAPK4, ITGB1BP1, PCLAF, PHLDA1, PDE5A, THBS2, XRCC1, VCL, SEMA3A, DAB2, TIMP4, PPP1R12A, HMX1, TXNIP, GLRX2, GTF2H2, PIP4K2A, TRMT44, MAS1, CAMKMT, TBC1D19, FHOD3, MOB1B, POSTN, FGF13, NEFH, TMEM231, NCAM1, SYT13, SERTAD1, RGS12, TNK2, GEN1, ZNF516, RTKN, SLC2A14, PREB, RIMKLB, DAB1, TMEM175, H2AC14, RPL22, ZNF680, TCIRG1, DHRS3, PNPT1, WASF1, KBTBD7, ID2, RMND5A, P2RY1, ATAD2, NCAPG, ZBED11, GRB14, H2AC18, LAMC3, ACOT2, DDX24, NOS1AP, PPM1B, PRICKLE1, MORN2, S100A11, PAK1IP1, NFU1, CMBL, MBD6, CLTC, ACLY, TAPT1, SRRM1, CA9, FOXN2, THUMPD2, CTBP1, TLN1, LRFN5, ZNF107, PRNP, DUSP11, PCOLCE2, NEFL, GRPR, CHN1, STK32A, ITSN2, HORMAD1, TBC1D32, CCZ1, MCM10, CD19, BCL11A, MSMO1, ISOC1, YLPM1, QSOX1, PAM, TBC1D7, AIG1, SERPINB1, DCPS, APOBEC3B, ADCY10, CLU, ANKRD13B, UBC, GNAI1, FGD4, SLC39A4, SLC7A8, CCND1, TMEM128, PCK2, HDGFL2, EPHA7, SLC19A1, PLXNB2, PSMG1, INPP1, PMEL, ADAM17, NSUN6, ACBD7, OCLN, TMEM126B, PPM1G, TMTC2, MAP2, ECI2, ATP2B1, ABI1, TNFRSF10A, ANP32B, MVB12A, MRFAP1, FMO5, THRAP3, PI4K2B, CCT7, NID1, NTS, TBC1D14, HSPA13, SLC5A6, PLS3, KIF1A, RNF34, PTCH2, PLCH1, DNAJB4, PLOD2, LRRN1, AKAP8, SGF29, DLK1, RECQL5, FOXB2, PHF8, KDR, WFS1, BST2, SPARC, ZNF141, LDLR, CCDC88A, CCL26, SND1, NRK, MANF, ACP3, MBOAT2, CDC42EP3, EPHA4, CDO1, SUMO3, TPX2, CPE, CKAP5, CHD7, ZNF512, RPS20, PLEKHA5, DYNC2LI1, TTC27, H2BC3, SUV39H2, LFNG, ZNF506, BRWD1, B3GALT5, TNC, DNAAF9, DES, HSPG2, EHD2, PTP4A1, CARHSP1, FN1, ZNF334, CTNNA1, YME1L1, PWP2, GPM6B, EHHADH, PCYOX1, MATR3, COL6A1, LAMB2, LRP4, CENPA, DSP, RND3, MCM2, TRO, TPBG, GET1, TCAF1, CC2D2A, DPPA3, FUS, LPL, BCAM, TTC32, ZNF436, MFAP3L, TONSL, KLF13, GFPT2, SLC25A19, MRPL11, NAV2, NRP1, EHD3, ELL2, SERPINA11, SF3B6, COL27A1, TAF15, AFTPH, SOCS2, ALMS1, NOP16, TMEM126A, IFI30, NAGK, MAGEA11, ANAPC4, DHRS11, SOX4, SLC66A3, NDUFV3, DTD1, CAVIN1, MPHOSPH10, AFDN, PARP1, ZNF138, DGUOK, AFAP1, HTT, NSG1, KLKB1, ARV1, PFKP, MDH1, BOLA1, SYT11, TSPAN18, SLBP, PRPH, SOD3, PURA, CD4, CDC42EP5, NAA20, H4C3, PRTG, POLE4, UBE2G2, SNRPE, CLGN, ELOVL4, TAC1, BTG3, MAFB, GPC6, EDNRB, MBNL3, POP1, CLSTN2, LOX, ZBTB18, SDC2, FLT1, KHK, WDR43, H2BC13, ZNF383, FAHD2B, PGRMC1, ARRB2, MAN1A1, GPR50, SLC6A11, NELFA, CTNNA2, FANCD2, NELL2, NOL7, TNIP2, LYRM4, LPAR3, EXOSC4, NET1, DNAJB11, ASXL2, HES3, NDUFAF7, PAIP2B, CCDC25, FAM193A, RTN4IP1, HADHA, RAD52, ZNF878, VKORC1L1, RCN3, PCSK5, ZNF329, RETSAT, SLC38A5, CEBPZ, MTIF2, TAC3, ADAMTS20, TSPO, SRXN1, ACSS1, CA14, DHX30, EWSR1, SLC35G1, LYAR, ACKR3, NOP2, DNMT3A, SORL1, EXOC6B, LHX2, MED28, ZNF518B, CFAP300, COL14A1, RANBP2, GAK, ELMOD3, INCENP, ARL5B, CDH10, CRABP2, DPM3, TRIM60, NFYB, SLC16A10, BAZ1B, MYL5, GALNT13, TMEM50B, ATL2, SOWAHD, KIF5B, RIOK1, NOP14, CFAP95, EIF4G1, SLC7A3, SLC25A38, TRMT61B, TUBB2B, LAPTM4A, PPA1, CBLN1, OSBPL10, NAPB, RPS27L, RIPOR2, TIMCC, COMMD7, PDSS1, ADD1, LAMP3, TMEM248, VAMP8, KLF11, GPCPD1, TMEM18, LIN28A, REL, TPST1, CES1, ARHGEF9, KCNG3, SLC5A9, BOLA3, TAF1B, CA2, ACSL4, PLEKHG3, GDAP1, COPB2, ASRGL1, DENND2A, CHGB, NRBP1, GSPT2, CCS, GRIN2D, SUPT5H, WDR1, YIPF4, GUCY1B1, LAP3, DHX15, PPP1CB, KLRG2, DNTTIP2, GALNT14, IL17RD, MID1, HAUS3, DNMT1, L3MBTL1, MCFD2, ACOX3, SP110, RPP38, IFI35, PDCD11, LPAR1, OLIG3, SMC6, SLAIN1, MRPL53, VAV1, LHPP, BHLHE40, MAN2B2, ALPL, GDF3, LCLAT1, CTSK, FAM50B, SOX8, TRIM22, TNNT1, CHD4, TP53I3, NSFL1C, SNRPG, NT5C2, NPM1, RBM5, PLXNA3, KCNA6, CXCR4, ZNF566, MDK, CCNB2, TPRKB, PFKFB4, ARRDC3, PDHA2, EDIL3, TTC38, UBR5, CNTN1, FAM161A, PLEC, KIF3C, TNFRSF21, H2BC14, GSN, CYP27A1, SLC75A1, PSMF1, CDH6, LIN7A, VASH2, ZNF354B, PBRM1, AJAP1, PADI3, MXD4, PPP4R3B, PPM1H, HPRT1, A2ML1, APBA2, ITPR2, LDB2, PCGF1, SNX9, CGAS, COL4A2, LPP, ZNF736, ENTREP1, RNASEH1, H2BC11, EMP3, ST6GALNAC5, MCEE, C1RL, RARA, C2CD3, KCTD7, TSLIG3A, H3C3, COL18A1, SERPINI1, PCGF3, LRAT, RAB11FIP5, SPAST, PDIA4, CSTF2, INPPL1, ERV3-1, NR5A2, STMN2, TLE2, METTL27, RPS6KA2, GUSB, SLC29A1, EIF5B, CTXN1, SELENBP1, BOD1L1, MOGS, UTP18, ATP5F1C, TMEM64, THADA, SLC30A6, MGME1, ZYX, KPNA5, IGSF11, HSPA5, RPIA, OST4, ZC3H13, MICAL1, DSEL, STMN3, CRYM, ADD2, PPP3CA, IMMT, PEX13, ST3GAL4, FLRT3, CCT4, PLP2, MAVS, MRPL19, PSMG4, SLC35E4, DCAF4, DDAH1, MOB1A, RABGEF1, AGRN, TLN2, RPS27A, H1-5, B3GALT1, RPS25, GSTT1, BIRC6, ACTG2, LRP5, PAPOLG, FERMT1, BDH1, RAB18, CPT1C, ANO5, TFAP4, GABARAPL1, TRIML2, ARID4A, RAP1GAP, UCP2, ATP1A3, FAXDC2, A2M, PRSS12, LGALS1, RMDN1, ASCL1, SF3B3, PLXDC2, H2AC11, MAP1LC3A, SMYD5, CDC5L

Column: NIHMS663282-supplement-supp_table_5.xls-Rec_CLIP_targets_overlap_with_Rib_profiling_sig_hits-test_id; NIHMS663282-supplement-supp_table_5.xls-Rec_CLIP_targets_overlap_with_Rib_profiling_sig_hits-gene_id; NIHMS663282-supplement-supp_table_5.xls-Rec_CLIP_targets_overlap_with_Rib_profiling_sig_hits-gene
Genes (134): MCM2, AJAP1, TPST1, LRPPRC, MAPK4, PBXIP1, COL4A2, LRRN1, INPPL1, DNAJB11, TBC1D14, ARRB2, SEC63, EZR, CCND1, SLC7A3, SEMA6A, URB1, MBOAT2, TMEM248, SOX8, NSD2, ATP6V0E2, LYPLA2, ZNF107, CTNNA1, CCT7, FOXB2, BIRC6, NOL7, PUM2, CCDC88A, GPM6B, PARD3, RPS6KA2, DDB1, H2AC14, FZD8, PSME4, INCENP, IL17RD, HSPA5, LAMP3, NRP1, KIF1A, LSM12, THBS2, FN1, LDLR, ALPL, PLS3, SPAST, ATP2A3, SND1, AMH, EIF4G1, MTHFD2, SYT11, ZNF516, KLF13, KLRG2, COMMD1, CKAP5, CHD4, SLC16A2, ZNF354B, PRNP, DGUOK, COMMD7, SATB2, RPL22, ADRA2C, LRPAP1, ZNF275, C1orf21, CARHSP1, GREB1, HLTF, GDF3, RETSAT, NAV2, ACSL4, MRPL35, BCAM, SUMO3, SCAP, ITPR2, OLIG3, CLTC, LRP4, STAMBP, PHF8, RABGEF1, TCAF1, SPTBN1, FGFR3, LMNA, AARS1, UBR5, MCFD2, DNMT1, PDCD11, PARP1, ZSWIM5, PRTG, PCK2, TUBB2B, AGRN, TRAPPC4, YME1L1, ACLY, PLXNA3, SLC25A38, COL18A1, KCMF1, MSN, COL6A1, TMEM64, PHF20, BOLA1, LRP5, NR5A2, QSOX1, FGF13, TEX261, PPP3CA, RHD, LPP, THRAP3, CDH6, BAZ1B, NAPB, CDS2, PLEKHA7
